Paper: PMC13727481
Gene lists read by software from the paper's tables and supplementary files (Rummagene). Names were converted to human gene symbols, whatever the organism studied; row order is not kept.

Column: Supplementaryfile2.xlsx-Table_S1-Table_S1_Diseaase_related_genes
Genes (893): P2RY12 CYP1A1 COQ2 HGF KCNK12 FABP4 HSPA5 CTNNA1 HTR6 FXN PTPN2 LCN2 XYLT1 CLU PIK3R1 GLI2 SHBG S1PR1 PAM KANK2 SLC51A C12orf43 CTSD PRL ANG SDHB SMIM43 CDO1 PNLIP CYBB CXCL10 IL1R1 NR3C1 PPP1R3A GCK PCBD1 NLRP3 PTPRN2 KCNJ5 BACH2 AIRE PARP1 SCTR GSTP1 CYBA PROX1 SERPINE1 CYP3A5 PON1 DNAJC3 CBLB YIPF5 C3 RPS20 ADAM17 THADA ONECUT1 GSTT1 INS-IGF2 CD80 HTR3D SRC ITGA2 NR1H2 GNB3 DPP4 IL2RA TAGAP CSF3 CDKN1C ACTN4 NKX2-2 FBXW12 CALCA TBXAS1 AP3S2 BMPR1A VDAC2 APLN ADORA2B EDNRA HTR2B TNFRSF11B F5 SCN9A XDH PLA2G7 CLEC16A CYP27B1 CDC123 NEUROD1 CMIP BCL2 CCL2 INPPL1 ZC3HC1 GPR119 CES2 NEIL1 SST FABP3 PIK3CG HADH SLC10A2 NEUROG3 GPX1 KIF5B ITGA1 AVP FMO5 THBD SLC2A2 KANK1 SREBF1 NR3C2 CD19 BAX SOX2 CCL5 TREX1 EPCAM NEUROD2 PRKCB ST6GAL1 TGFBR2 DCAF17 DRD4 SOD1 ICAM1 MMP2 SLCO1B1 CISD2 SGK1 GNE TRPV3 F2 BDNF MRAS APOE PTPN3 MAPK9 GP2 ASIP GH1 RBPJ HPX CSF2 PTGS2 UCP3 C2CD4A THBS2 APOC3 CFTR BLK ANGPTL8 CD22 LMX1B ENPP1 CHEK2 ATP2A2 SLC2A1 CEL IL1RN GDF15 COG2 IGF2BP2 NOS1 HIF1A PDSS2 SLCO1A2 PALB2 HTR1D G6PD SOCS3 KLF11 MTTP ITCH NUP107 CAPN10 NOS2 IL2 TCF7L2 DNAH8 ADRA2A TNF PARK7 AOC3 PRKAA1 MSH2 CYP2C8 PAX2 FNDC5 ZMPSTE24 ISL1 CD40 KIF6 CASR ADORA1 HBA1 ANGPTL4 NR0B2 ELN HTR3B BCHE COL4A3 CEBPA CYP2C19 BBS1 NOS3 CYP19A1 APOC2 BGLAP ABCC2 SCARB1 PLEKHH2 CDKN1A ADCY5 AGER KCNU1 DUT IL15 TP53 BRAF PEA15 AMBP DGAT1 GSK3B SGPL1 HP MLH3 SLCO1B3 PRKAG2 IFNB1 PMM2 IL20 SLC2A3 C2CD4B SLC6A3 FADS1 AMHR2 NPHS2 A2M LEP SLC9B1 KNG1 TMEM18 SLC12A2 SLC16A1 MTNR1B PDX1 TRIM8 SNAP25 HHEX FGF2 ATF6 POLD1 CAT HNF4A IL1B PTPN22 HCAR2 BANK1 USP48 NPC1L1 INF2 JAK3 TNFRSF1A CADM2 LCAT ATF3 GLIS3 BDKRB2 IGFBP1 KANK4 NFKBIZ AHSG MT-ND1 FGF21 DLG4 PLA2G6 VPS26A TUG1 BMP6 AGT SELP DNASE1L3 PAH CTSS MAPK1 MAP3K5 TAB2 HTR2C TFR2 COL4A1 CRB2 COL4A4 PNPLA3 AGRP MDK SH2B3 LEPR ITGAL APOB ABCC4 MAT1A PCSK2 ADRB1 SMARCAL1 IRS1 HTR3A DRD3 SI TBC1D4 PRKAA2 HLA-DRB1 MIF GCLC SERPINF1 PCK1 SLC19A2 TSPAN8 FASLG MFN2 NR5A2 NUS1 HK1 CTSB IAPP PC ADIPOQ PRKCZ CFH NR1I2 ATP2A3 EDNRB ACE BRCA2 CD2AP ID1 CYP2C9 YY1 ACADS PMS2 ZFP57 HMG20A WT1 SOX13 CASP1 MAEA VEGFA TXNIP ZFAND3 GRB14 XRCC1 PDGFRA G6PC2 IL17RA KDM6A JADE2 ADRA1D PGF CR2 DYRK1B SLC5A1 SIRT3 NR1I3 AGPAT2 KCNK16 ACACB HJV MAPK8IP1 TH IFIH1 FBN1 DGKH SFRP4 HMGA1 PAX6 CCR5 DNMT1 ANGPT1 UGT2B7 CNKSR2 CYP21A2 IL19 REN HNF1A CDKN2A CD36 RETN CETP FLT1 GCKR ITGA4 METRNL ANLN CAMK1D ABCA1 IL6R JAZF1 CIDEC NKX6-1 SCARB2 SQSTM1 TLR4 LRP5 DRD1 IL17A MT-ND4L HTR3C FAN1 TGFB1 HSPA4 EIF2S3 STAT1 ETS1 MAP2K1 SELE KMT2D GPX4 HRAS GPD2 GCH1 EYA1 IGF1 SP1 PRRC2A IL27 GP6 IDE TRIM32 NFATC2 SYK PRKCQ PLEKHA1 PMS1 BAIAP2L1 CD38 PLTP TYK2 IGF1R MTHFR SGCG RELA GFPT1 AIFM1 FN1 HK2 IL13 ACP1 METAP2 MT-ATP6 ALDH2 HSPA1B CFHR5 ENPEP IL10 SLC22A1 NCF1 KCNQ1 MAFA CALCR IKBKB MLKL MIA3 STK11 MT-ND4 HLA-DPB1 HSP90AA1 KIF1A SOD3 FOXA2 CYP2D6 FTO CACNA1D PTPRD NAGLU ICA1 GSTM1 MPO MBL2 APOD MT-CO1 GPD1 PTH VDAC1 HTR1F HNF1B CASP12 GLP2R KCNJ11 HDAC4 TAP1 SLC30A8 FFAR1 KCNJ10 SOD2 GIPR SGF29 AIF1 CCR2 LPIN1 AQP2 IGFBP7 SLC40A1 DGKD GATA4 ESR1 CDKAL1 SUMO4 TPO PTPRJ HTR1E ALPK1 PEPD AKT1 CLASP1 NPHS1 PAX4 CLPS SOCS1 GFPT2 RBP4 IFNG GATA6 NFE2L2 MMP9 HLA-DQA1 GPX3 MANF APPL1 TRMT10A APOA1 LAMTOR5 POLE HMGCR VWF CYP2B6 PYY FAS PDP1 ALDOB CD28 NPPB DDIT3 EXT2 IL18 APOA2 BSCL2 ELMO1 LIPG RARRES2 PLAT ST3GAL4 WRN NPHP4 CCDC92 HLA-B NPY EDN1 PPARD HLA-DQB1 PLG LIPE ADRB2 XBP1 IER3IP1 RRAD ABCC9 PKLR CCKBR PLCE1 PPARGC1B FOXP3 HSD11B2 KLK1 ABCB11 GAS6 CCN2 CSMD1 EPO BBS2 BTK SLC30A10 MSH6 LDLR HSD11B1 AR HTR7 SLC17A5 HBB CCN3 PTCH1 PRDX4 ITGAM ACE2 ADIPOR2 TG HLA-A MC4R HTR3E PLAGL1 REG1A TTR SLC15A1 SLC15A2 SLC12A3 MTOR PCSK1 FABP2 FOXC2 KDR CYP1A2 NGF G6PC1 KLF14 FOXO1 MAPK14 HTR4 RAPGEF3 MT-ND5 CXCL12 SORBS1 SLC6A4 ADRA2B BMP2 RAN PPP1R15B MUC1 HDAC2 ABCC8 TAP2 WFS1 KCNJ1 SLC51B ALB GIP ADRA1B LPL ADRA2C APOL1 NAT2 BCL2L11 CLCNKB GGT1 DRD2 FRK CPT1A CELA2A CTRC CCR4 SLC11A1 APOA4 LRP2 SIRT1 SLC1A2 CDKN1B MLH1 CD86 GYS1 PNPLA2 RPGRIP1L AKT2 CYP2R1 ATM HSPD1 CTLA4 SCD GHRL LAMB2 CYP1B1 PTPN1 NPHP1 ZSCAN20 BMAL2 PRKCE IGF2 TNFAIP1 HMOX1 GLP1R CCND2 POLG UTS2 MOK IL6 HTR1B ADRB3 ADAMTS9 HECTD4 GAD1 HAMP ADM PIK3C2G CFI PNP ITLN1 MYH9 VDR SLC22A3 PRSS1 PPARG GC MNX1 EPC2 FAM167A AGTR1 BTC CTNNB1 VCAM1 UMOD MME ADIPOR1 ITPR3 MYO1E CSF1R IGFBP2 CAVIN1 CDKN3 DLK1 ADRA1A RBPJL SLC5A2 BCL2L1 CTSH CASP9 CP TF PON2 ACACA APOA5 B2M MUTYH IGF2R GNAS MT2A EIF2AK3 PPARA PIK3CA CXCR4 LTA LIPC CYP3A4 KL TERT OAS1 GAPDH MAOB C1QTNF6 EGFR SPINK1 AHR CDKN2B SLC29A3 S100A6 DRD5 LRBA AXL DDX39B POMC MGAM PRMT7 MICA NPPA NFKB1 CASQ1 DGKE GAD2 GPT USF1 HDAC1 HTR1A EIF2B1 FOS IRS2 PDGFRB CPE CXCL8 NOTCH2 TKT CFB PRKACA FAM234A CNDP2 H6PD UCP1 RFX6 TLR7 CNR1 ANGPTL3 LMNA PTPRN THBS1 PARL IL4 APOM TINAG TLR3 GLUD1 UCP2 HFE PCSK9 CCR1 SPHK1 INS GCGR NONO DOCK8 RNF6 EPHX1 TLR2 CDK4 HTR2A GCLM MEN1 TNFRSF8 TNFRSF1B RAD51D IL13RA1 MYSM1 F7 TRPC6 PTEN FGFR1 ABCB1 SMAD5 UGT1A1 SORD BHMT NR1H4 CNDP1 PPARGC1A TIMP1 CRP MAOA MT-CO2 GCG CCK PSMA3 TGFBI CYP11B2 CD69 NOTCH4 IL7 CASP3 LPA AKR1B1 ALMS1 SEMA4A IGFBP3 UGT1A3 CASP8 CNOT1 COMT INSR SLC2A4 SLC47A2 UBE2E2 RAC1 GHR CBS XRCC4 STAT3 GLO1 SLCO2B1 CYB5R4 SLC47A1 SREBF2 SMARCA4 ECE1 PGM1 PSMD6 MLXIPL OGG1 SLC6A2 CAV1 MAPK8 PLIN1 TFAM CCL20 ARMC9 AUTS2 CHRM2 PTF1A CST3 CES1 NAMPT HLA-DPA1 PCK2 KSR2 GHSR AVPR2 IL1A TBP

Column: Supplementaryfile2.xlsx-Table_S2-Table_S2_Diabetes_and_CRC_common_related_genes
Genes (451): AGER KCNQ1 MUTYH NFATC2 IL15 ITGA2 MAP2K1 CSF1R RETN CD19 IGFBP1 RAD51D SST HLA-DQB1 IL17A CD69 HLA-B WRN XDH SERPINE1 RELA FABP4 MT2A IGFBP3 PALB2 MMP9 NR3C1 UGT2B7 TGFBR2 CRP IRS1 SOD1 CCR1 TNF YY1 SGK1 GSTM1 ESR1 VWF BRAF METAP2 RAN ABCC2 KL BRCA2 HNF4A GHRL CAV1 GAPDH PIK3CG NOTCH4 FASLG ANGPT1 GHR IGF1R PRKAA1 HLA-DRB1 PTPRJ HMGA1 ABCB1 ABCA1 CBLB PRKCZ ANGPTL4 CDKN1B AR PPARD DLK1 PLAT TNFRSF1A TLR4 KMT2D MAP3K5 ITCH HTR2C CD80 CCL2 MPO BCL2L11 IL13 CSF3 FLT1 TNFRSF11B GAS6 IL6 CASR ATM MAPK14 USP48 PTEN HSD11B2 ABCC4 SMARCAL1 EXT2 CD86 PRKAA2 HLA-DQA1 SREBF2 ST3GAL4 PRKCB PPARGC1A TAP1 CASP1 TLR7 KCNK12 CDKN1C SMARCA4 AXL BCL2L1 CD28 NAMPT TLR3 ADIPOR1 SORBS1 POLD1 NFE2L2 FOXP3 IL1RN CDKN2A TP53 S100A6 ITGAM F5 EPCAM DDIT3 ITGA1 GLI2 PIK3C2G POLE GATA6 AHR GNB3 LTA PTPRD CTNNB1 FTO AKT2 IL4 FN1 TUG1 THBS1 ACTN4 CXCR4 G6PD IFNG PTPN1 EIF2AK3 KDR MTOR NOS3 DNMT1 SOD2 H6PD AGTR1 SP1 STK11 CYP2C19 STAT1 PRKCE PTH CSF2 PPARA FBN1 NFKB1 CCN2 LEPR IL18 CCL5 CXCL8 LCN2 CASP9 GLUD1 TG ETS1 CAT IGF1 GPX4 IKBKB DYRK1B CCKBR B2M HNF1B PCSK9 IGF2 ALDH2 PROX1 HP ALB JAZF1 CALCA LRP5 MAPK8 FOXA2 SERPINF1 MDK OGG1 BTC EGFR PRSS1 HFE SLC2A3 HK2 SGPL1 IL1R1 CNR1 HNF1A SREBF1 NOTCH2 THBS2 HIF1A PIK3CA F2 PIK3R1 CHEK2 BAX TAP2 CLU MAPK9 PLG CYP2C9 NR0B2 CCR5 RAC1 EPO IGFBP7 SEMA4A KDM6A GSTT1 BMP6 XBP1 CYP2B6 TCF7L2 XRCC4 PRKACA VEGFA IGF2R GNE CDK4 HSPA5 PRKCQ IL2RA RNF6 MYH9 FGF2 MMP2 SPHK1 F7 EDNRA ID1 HMOX1 ADRB2 THADA LEP SPINK1 CTNNA1 NR1H2 IL1A IFNB1 INS HGF CYP19A1 VDR BCL2 TYK2 GSTP1 TGFB1 INS-IGF2 FAS MSH2 LDLR SYK CCK IL2 ADAM17 SOCS1 MLH1 SLC2A1 NLRP3 GNAS NR1I2 SELP BMP2 MT-CO1 PRL CYP2D6 CCND2 COL4A3 BSCL2 SOD3 SIRT3 GC SOX2 ADIPOQ CCR2 POMC PRKAG2 ACACA VCAM1 ATF3 RBPJ CD36 CST3 SH2B3 HMGCR PON1 SQSTM1 PARP1 DNAH8 IL7 CDKN2B GLO1 MME INSR MT-ND1 ST6GAL1 MAPK1 STAT3 MBL2 CXCL12 HLA-A PDGFRA TXNIP TGFBI FOXO1 TNFRSF8 ACE VDAC1 TERT EDN1 PTPN2 TF PTCH1 HLA-DPB1 AKR1B1 PRMT7 NPY MEN1 PMS2 CTSD GSK3B MSH6 TNFRSF1B LMNA GPX3 CYP3A4 CXCL10 JAK3 COL4A1 CYP3A5 HRAS HDAC4 CFTR TLR2 ATF6 NGF EDNRB IL10 PARK7 IL1B WT1 SLC16A1 PTPN3 CTSB APOA1 NFKBIZ GATA4 MTHFR IL6R PTGS2 APOE FGFR1 HK1 SDHB GH1 SI MIF SOCS3 CDKN3 GDF15 IGFBP2 APOB ALDOB CD40 CYP2C8 XRCC1 PDGFRB DPP4 PMS1 ADORA2B SIRT1 EPHX1 PAH CYP1A1 MUC1 HDAC1 CBS IRS2 CDKN1A COMT ELN BDNF REG1A GGT1 DRD2 TIMP1 UGT1A1 GCLC NAT2 IGF2BP2 ADM NOS2 CES2 CP CTLA4 HSPD1 RPS20 CASP3 HSPA4 CCL20 PGF HDAC2 CYP27B1 CD22 TKT CASP8 AKT1 AIFM1 ICAM1 BMPR1A ACP1 SLC22A3 PLCE1 MICA PC SHBG TTR FAN1 GPX1 FOXC2 CYP1B1 PPARG FOS APOD SRC CEBPA CYP1A2 ANG MLH3 NR5A2 SELE SFRP4
